Paper: PMC10265810
Source: Rummagene, which extracts columns of genes from supplementary tables. Genes are given as human symbols even where the study used another organism, and not in the table's order.

Column: 12865_2023_Article_545.nxml--gene
Caption: LRBA (16.8%), followed by DNMT3B (8.4%). Two of the patients had double mutations. Table **7**  Pathogenic mutations found in whole exome sequencing of patients with CVIDnothingAIREBAFFRBLNKBRAC2BTKCD27CD70DCK1DCLRE1CDNM-TBBDNMT3BFOXP3ICOSIKZF1IL12BIL12RB1IL21RITCHJAK3LRBANEHJ1NFKB1NFKB2NKFB1PGM3PHC1PIK3CDPIK3R1PMS2RAC2RAG1RFX5RFXANKSH2DA1STAT2STAT3TACIMAGT1TERTXIAPZBTB24µ heavy
Genes (35): AIRE BLNK BTK CD27 CD70 DCLRE1C DNMT3B FOXP3 ICOS IKZF1 IL12B IL12RB1 IL21R ITCH JAK3 LRBA MAGT1 NFKB1 NFKB2 PGM3 PHC1 PIK3CD PIK3R1 PMS2 RAC2 RAG1 RFX5 RFXANK STAT2 STAT3 TERT TNFRSF13B TNFRSF13C XIAP ZBTB24
